Paper: PMC9963854
Gene lists read by software from the paper's tables and supplementary files (Rummagene). Names were converted to human gene symbols, whatever the organism studied; row order is not kept.

Column: ijms-24-03783.nxml--Symbol
Caption: blastocyst generated without additional mtDNA. Of those genes, 136 had an FDR < 0.01 (**Table 3**)  Longitudinal DEG analysis of the effect of MT supplementation during oocyte to blastocyst transition. Top 15 genes were short listed from Tables S6 and S7tRNA-TrptRNA-CystRNA-AlatRNA-ValtRNA-AsnEPHA8KIF5AKITLGPAQR8NECTIN4SESN1SAMD9PCDH7ND3TRIB3KCNJ2SLC28A2METTL21CMS4A12CEBPG
Genes (15): PCDH7 NECTIN4 KIF5A SLC28A2 EPHA8 CEBPG TRIB3 SAMD9 KITLG PAQR8 MT-ND3 MS4A12 METTL21C KCNJ2 SESN1
